Gene lists read by software from the paper's tables and supplementary files (Rummagene). Names were converted to human gene symbols, whatever the organism studied; row order is not kept.

Genes (1158): PDK4, STRIP2, CHML, CALML5, H4C8, SLFN13, GMIP, POLQ, PSG4, SNAP47, ANKRD44, YEATS4, TPBG, PTPRO, XRCC3, S100A4, HSPB3, SURF6, ZNF248, SLC28A3, MID1IP1, DUSP7, FOXF2, SYBU, RPS6KA3, CCL2, MST1, TRMT61A, TET1, TAGLN, PRR7, BST1, EPN3, ABHD17B, MN1, ANKRD33B, ZNF469, WDR76, KRT16, FOXE1, ZNF292, ADCY4, XPC, SPEN, TTPAL, TFCP2L1, MRM1, FAM13C, G0S2, FAM124A, RCOR2, GPR132, PKIA, HLA-DMA, GRWD1, TSC22D3, ZNF460, ABHD14A, SYNE3, CLCN2, TMEM60, SHROOM3, CRISPLD2, H1-0, JDP2, ZFAND4, WDR20, SH2B3, TLCD4, ID2, THTPA, ZNF285, NSF, ACP6, TRIB3, PCED1B, FBXL16, CDH1, MLH3, MDFIC, PNMA2, RAD52, PRKG1, SUFU, EZH1, ABHD6, DZIP1, FAAP24, AOC2, PDE7B, EBAG9, NEK8, VLDLR, PEX11A, RNF152, TRAPPC11, PCDHAC2, TRAFD1, RMI2, PRP4K, ABCC10, MMS22L, KLHL36, ANKRD36C, FAM111A, DDX21, PANK1, HEPH, PLEKHM1, HOXA5, TEC, DHX15, TSTD3P, AP1S2, PRR5L, NKX3-1, HIC1, AFF4, NOL9, XYLT2, FAM193B, TMEM234, TMEM204, CEP120, ANKLE2, PNMA8A, DSE, MOCS3, IBA57, NOL3, NDEL1, TMEM145, YWHAG, TIMM23B, BNC2, BDKRB1, CCDC15, CDC25C, POLR3B, RSPO3, CHKA, MYLK2, SENP8, DIS3L, CLDN23, UCHL1, TEX10, SMAD3, TDG, FOSL2, CCDC142, HOXB7, ASF1A, UNK, GLCCI1, RAD54L, LYPD3, MATCAP1, ARMC5, RNF41, CARD10, ANKRD53, ELL2, MLF1, CCDC43, ZBTB2, STX17, GREB1L, PDE1C, DBNDD2, POLI, PXK, SLC48A1, SHROOM2, ZNF571, LHX4, MAGEE1, JARID2, DDIT4L, PRAG1, STEAP2, HGH1, KCTD21, HSPBAP1, CBX8, RIGI, ZNF462, NSMCE4A, CNOT6L, SUSD5, ACER2, BRINP2, TUBA4A, MRTFB, MMP24, IKZF3, ARHGEF17, ERRFI1, SLC16A5, CYP1A1, ABCC6, TRIM2, DNER, QRICH2, CEP85L, TNS2, DACT2, TYMP, IPPK, CNTRL, ROR1, BNC1, KCNF1, DDIT3, PHACTR2, POP1, VSIR, KRT34, MANEA, CBFA2T2, CFAP97, ZNF721, MARCHF9, CES1, ELK4, MDC1, BCL10, RBPJ, DDN, GIT1, POLR1G, TMED5, PSTPIP1, PCDHGA1, GATA2, HEXIM2, EDA2R, ZNF608, AFAP1, POLK, ADGRE5, USP38, TRIM29, ORC2, YEATS2, HES7, ZNF367, PDE5A, MLKL, C9orf40, SCX, RHOB, NFATC4, CCNJ, EEF1AKMT3, SKA3, ZHX3, ARK2C, AKNA, CNOT4, WSB1, PM20D2, SBSN, SRGN, POLR3GL, PRPH2, RGS1, SNAPC4, MTNAP1, LCA5, STEAP4, FKBP5, HPS3, MYOCD, SPACA6, NOAZFP, NSUN3, CEBPB, SLX4IP, TAPBPL, GPR85, TRMT61B, DUOX2, ANGPTL4, APOBEC3F, POLL, CTDP1, ANGPTL2, PKP1, KCTD5, ACTN2, SPATA6, PGAP4, ANP32B, UBE2T, CDNF, TLE3, ZFP3, KAT6B, RHOBTB2, SACK1A, SMIM47, CYP2E1, SP4, ZNF92, RRM2B, ZNF574, SEMA6A, SOX11, CDAN1, TGM2, SEMA4B, CCDC134, CLEC3B, RPA4, ATXN1L, MIOS, TLR6, ZNF776, SLC35F6, GFRA1, ANKRD35, IFITM10, GFPT2, KCNE5, DHX58, PPP2R3C, HSPA12A, PROSER1, LRRC25, NHSL2, POU2F1, CFAP263, UHRF1, LRRC27, BCL11B, ZNF710, PTCD2, CLPX, FIGN, ENPP2, SUSD1, NUDT17, LMO4, HIF3A, TRIM69, AAMDC, SH2D4A, E2F3, PLXDC1, SYNM, GIT2, TRMT10C, SGCD, C1QTNF2, PTPN9, LPCAT4, ATP13A4, ZNF318, CAMKK1, SETD1A, ZNF780A, TTBK2, INTS6L, POMZP3, KBTBD3, RRP1, CEP57, PPP1R26, FLVCR2, CSPP1, ZCCHC7, C2CD2, HYCC2, KCNJ14, RRM1, CETN3, PKMYT1, RECQL5, NUP153, SLCO3A1, NKX1-2, AKAP8, SULT2B1, RNF214, NEU3, MSH6, ABCA9, IRAK3, IL23A, RP2, ZFPM1, TP63, IFT38, ZNF280D, PPRC1, TRHDE, NUDT18, MTHFD2, ZNF618, MATCAP2, ACOT1, MELTF, NPTX1, NUF2, PELI3, RAB27A, PRRX1, NMI, CYP26B1, AFG2A, HS3ST3A1, CGNL1, ADRA1B, RNF43, CCNJL, NFAT5, CHN1, NTF3, ZNF25, TIMELESS, ATF7IP, CCHCR1, LRCH2, VCAM1, STARD13, DNMT3A, CFAP45, LUZP1, C4A, ZNF408, ITGB7, RBM43, FRAT1, ZSCAN31, GAB2, ELOVL7, CD248, SLPI, PRKAB2, PLCH2, DMTF1, PPM1K, NHLRC2, SPECC1L, FRS2, PTCH1, STC2, CDH15, CDKN1B, LAX1, BORCS8, TFPI, BTBD3, MAPK12, SAXO6, SORBS1, TAF7L, TTLL11, ZSCAN30, ZC2HC1A, GPX8, MAMLD1, TOR1AIP2, IL1A, FANCL, ZNF568, SRRT, DYRK1B, FMN1, COL15A1, ARL14EP, HAPLN3, TIFA, KCNN4, CORIN, ZEB2, SDE2, CCDC157, ELOVL2, FBF1, CHST10, HTRA3, PGGHG, USP28, CSTB, TFB1M, MED22, FAM180A, ZNF680, ZNRF3, GABRR2, DNAJC25, FMO2, ADAMTS15, LRIG1, ZNF287, EEF1AKMT2, NAA16, SPNS1, RIN2, PIK3C2B, BARD1, CYRIA, ATP6V1B2, SYNPO2L, FES, FAM167B, CREB3L1, RCCD1, SNX33, MERTK, PHF21A, LRRC8D, IL33, SMAD1, SLFN5, IL21R, NFKBID, IQSEC2, ZNF596, ICAM3, PLK3, SLX4, ZNF85, SYTL2, ST6GAL1, TMT1A, NID2, SLC38A2, TYW1B, CTHRC1, PRUNE2, BICC1, PAX8, ADAM33, COX15, GREM1, MBP, ADM, SPTBN1, CTPS2, LRP8, LYNX1, GLIS2, L3MBTL3, RNF223, SOX7, POMP, TREH, ZBTB18, MT1A, RAD54L2, PCDHGB7, TUBG2, PARP2, THAP10, WDR5B, RNF39, CHCHD4, POLR3F, EIF1AD, C18orf54, B3GNT7, ZNF551, HOXB4, DNASE1L3, KRT15, ANKEF1, TRMT11, JAG2, TTC23, PPM1D, EP300, MGME1, PTPDC1, ADAM12, KCNE4, ZFP36L2, SLC6A14, LANCL2, POC5, MFSD11, BCL9, USP36, RCN3, TAF5L, RRP12, TOX2, FAM53B, SPON2, AOPEP, UTP23, CENPH, TRIM38, DDX60L, PNPLA7, ZNF778, DGKQ, MLYCD, NUMBL, TXLNA, SLC25A40, DIPK2A, INPP5B, VIPAS39, UBR7, GPSM2, RAB23, CRTC2, EEPD1, SRGAP1, FAM234B, KCNJ5, SCML2, ATF7-NPFF, KRT6C, TSPAN5, MAML2, ZNF333, LYRM9, ZNF516, NNMT, PHF7, ITPR1, LGI3, ZNF91, ABCG1, ARHGEF4, MTRF1L, SOX2, WDHD1, PNO1, HAUS5, ANKRD65, FBXL7, PLPP6, SPATA7, NUP43, TGFBR2, RASA3, PITPNB, TRMO, MIDN, RBM41, CILK1, ZNF32, GPR39, TMEM268, CD36, C5orf34, NAXD, GPANK1, NLRX1, REST, MUC12, OVOL2, TLCD5, SLCO5A1, PDE6G, RENBP, FOS, PNMA8B, LPCAT1, HES6, RAB3A, PDGFRL, SPIN4, IDI1, LIMS2, FAM161A, DCHS1, TEX14, OIP5, ZNF774, SRCAP, SPMIP1, LRRC32, ZNF662, LARP6, PIDD1, THNSL1, ZNF254, SCUBE2, SOX12, DENND2B, SEMA3A, RHOT1, DSP, POGZ, ABHD10, HCCS, MORN4, SLC35C1, NECAB3, METAP2, LINS1, FLNC, RAB27B, WDR25, ETV5, MACC1, C1QL4, REPIN1, ZNF200, BAG2, FGF19, DGKE, ITPRIPL1, TRPT1, SEMA3B, TBX1, ZXDC, PHF6, SANBR, ZNF30, LYRM7, FRS3, C17orf75, TMEM97, ZBTB22, SPEM3, IL15RA, JUP, OLFML2B, ATG4C, PLD6, LRRC14, TRIM66, ADGRD1, YTHDF3, ZKSCAN3, DPYSL2, MED20, RMI1, TYMS, DHX37, BSCL2, PRPF40B, STAC3, BIVM, LDB1, KIF5A, ABLIM1, MYC, MAP10, WWTR1, VPS4B, MAP3K10, LIG3, CDK20, CCN2, COQ10A, BCLAF3, SAMD11, QNG1, MYEF2, FAM120C, GBP6, CH25H, DNAJC14, RNMT, PMS1, NSUN2, WNT7A, NTRK2, KSR1, ZNF433, SCYL3, FMN2, TEDC1, SYNPO2, EFNA2, IFIT1, TGFBR3, ZNF215, GDPGP1, RNASE7, XTBD1, SERPINB4, TFIP11, FGF7, HEMK1, ACVR1B, STX2, XPO1, SENP1, UTP3, APOBEC3G, GTPBP2, MIER3, CCDC186, GPATCH2L, KDM6A, KNTC1, REV1, SNUPN, TCIM, ZNF135, TOE1, RFC4, SLFN12, MOXD1, SCLT1, FBLN5, ZNF775, EPSTI1, RNF217, CHRM4, DOK5, PLEKHA2, GAL3ST4, PLXNB3, VAV3, MAP3K12, TSPAN12, KLK10, CCDC32, ZNF74, CYLD, ANO5, TBX4, KDSR, TTLL3, SEPSECS, ACTMAP, CLEC11A, KIF21B, ZBED2, NTNG2, SNCAIP, TP53RK, PTX3, EDARADD, ERCC4, ASPN, ZNF511, TGIF2, C14orf93, ZNF396, LDB2, GARIN1A, YJEFN3, SGCA, NECTIN1, OSGEPL1, HTR1D, PRORP, ANKMY2, KIAA1549, MINDY1, NOP56, NEK6, INHBB, SMYD4, DCK, ADAMTS14, PPP1R35, MARCHF4, TJAP1, VEGFC, SS18L2, ATOH8, UBL4A, UNC5C, MORC3, FZD1, BLTP3A, PRR19, MAT2A, AEN, KDM2B, HDAC7, SLC25A44, DUSP4, LIN9, MMD, LYST, SPACDR, C1GALT1, PDZK1IP1, RPE, NAGS, DNM1, BMPR1A, EPHA2, OARD1, TBC1D15, ASB6, ISLR, ASB13, RIN1, BLOC1S5, TSHZ1, UBE2B, IL7R, SLITRK6, MTERF1, TNFRSF10D, ARHGEF37, CHST2, DPYSL4, ZNF35, SLC46A1, EVPLL, SIAH2, HECW2, VMAC, TRADD, COL14A1, NFIC, DTNBP1, MAD2L1BP, C1orf115, CENPT, ESAM, MSS51, RIOK1, ZFY, DZIP3, JUNB, CELSR2, PLPP3, SLU7, ZFX, RBBP6, LRRCC1, CRYAB, GNAZ, LRATD1, CD14, ZNF827, MAP3K9, PTGES, GPNMB, FAM43A, RHOJ, AARS1, PARP16, TNFAIP6, ZNF609, TCAF2, PHF19, VPS18, TNFSF14, COLEC12, RBBP8, FABP4, VAMP5, ITGA2, INA, ATG2A, F2RL2, CCDC93, LPAR5, CEMIP, PUS7L, GJB5, UGDH, TUBE1, AMD1, YTHDF2, FAM133B, ZNF726, ZNFX1, GPBP1, HPX, CCNO, FAXC, GNAT1, ZNF606, ANKRD1, KCTD12, C16orf95, PFKFB3, TSC22D1, ARL4A, PTPN3, TNFRSF10A, PHLDA2, THSD1, FBXL5, VANGL2, GDF10, MBD5, ZKSCAN4, ZNF624, DDI2, ABCC2, TFAP2C, DKK1, GPATCH3, SCD5, MYO5B, EXOG, L3HYPDH, ZC3H4, SSTR1, CACNA1C, CCIN, GSDMD, CDCA7, NBPF26, BICRA, HAGHL, SPC25, DOK6, ZNF613, NMNAT1, ZNF438, PARP10, RCOR1, H2BC8, PMS2, TAF10, MEIS2, MAP3K14, ARNT2, GCH1, ADAMTS4, POLM, JADE3, OLR1, SLC45A4, TMEM17, SFI1, SPRTN, SP110, RSAD2, PLAG1, A2M, MYH3, ATP8B3, FNIP2, NPR3, S100A3, ATG13, SLC25A30, CST1, BOD1L1, IFT27, KCTD18, ARVCF, TBCCD1, TNNC2, POFUT3, MSH5, SMCR8, SYTL1, C22orf39, CD22, DTNA, MSTN, NUDT14, NKX2-8, MDM4, SRGAP2, NLGN1, SP2, SLAMF7, C5AR2, DFFB, ZSCAN5A, ANK2, PRDM15, FGFR1, TRIM39, MARCHF3, ZNF432, NUDT12, DBF4B, LYVE1, DDX60, ZDHHC18, CALM3, E2F7, LFNG, SOX5, SPEG, CDCA7L, FOXJ2, EHD1, TANGO6, ELAPOR2, NDRG1, PALM, MTCL1, ORC3, SPMIP4, ZMYND8, FSIP1, CCDC78, SAMD14, ARHGAP40, P2RY11, SNX18, ITGA11, NCAN, CXCL5, NFYA, BTN3A3, GPN2, DDX28, DLG3, ADH1B, URB2, OTUD1, PRELID3A, EXOC8, PDE7A, SRR, TTN, BTBD8, HACD1, RNF135, SQSTM1, PSG5, EFS, ALS2CL, TIGD7, ALPK3, E2F1, CPNE9, TTC22, SNTB1, GALM, SLC2A5, GAS1, NCAPD2, DDX43, CALHM2, TMEM42, CTTNBP2NL, S100PBP, SAMD9L, WNT16, FBXL4, BLNK, METTL4, SERHL2, CPAMD8, FIBIN, ZFP90, PXYLP1, WNT9A, SETDB2, MTA3, GLI2, APH1B, HELQ, PTK2B, KNSTRN, DENND2D, TMEM131L, FAM76A, HYAL3, ZNF184, COLGALT2
Column: jciinsight-8-154719-s048.xlsx-1364_DEG_at_t_3h_in_NHBECC-Unnamed_2
Caption: Supplemental table 1

Genes (1385): JAM3, UBR7, SPON1, UBXN1, PAPPA, ELN, CRYBA2, MOB3C, NPC1, SEPHS1, PRR16, ZNF75A, CASS4, PRPSAP1, SEC23IP, PYCR3, DHX36, PGR, GTF3C6, DPY19L4, ATG4C, MTERF1, FABP3, CDC7, GLMN, TTC17, CCDC85C, CA13, PLPP7, PCBD1, WDTC1, DTX4, MAGEF1, NCK2, COMT, NUP54, KATNB1, C12orf57, LIN9, PIGW, ZNF614, CCDC163, EVA1B, BRCA2, PDZRN3, GNG2, UNC5C, RASSF5, SLC35B4, ENPP2, GPBP1L1, ZNF596, NUP62, HTRA3, ZDHHC14, DHX57, STXBP1, NHERF2, ADAM28, TELO2, KIF24, PARD6G, SGO1, BLNK, METTL21A, ADPRH, RNPEPL1, TEDC1, MXD4, DLG3, C1D, PYGO1, HAVCR2, THBD, RRP1B, PTPRU, RANBP2, GRINA, IGF2BP1, CD40, NAA40, ULK1, PIGV, IRX3, MAD2L1, SH2D5, COA7, GJA1, CCDC89, WDR90, ZNG1B, EDEM2, LNP1, LEF1, AARS2, ADCY1, RASGRF2, TESK1, GIPC3, P4HA3, WDR81, MFNG, RPP40, CENPP, CLCN4, ABCE1, SHQ1, GTF2H2, RSPO3, CD248, RUBCNL, STX1A, PLXNB1, SLC35A1, ASPNAT, PTX3, LSG1, NOTCH3, SLC39A8, S100P, KCNN1, SPON2, MIS18A, SHC3, ENTPD4, IFT25, KIF18B, EPB41L3, C2orf69, AIP, NFKBID, TRAK2, SFXN1, HBEGF, MAPK3, LRRC58, MEDAG, NCOA7, RAET1G, TWSG1, SYNJ1, STK32C, ECT2, CSE1L, DDX28, ADAM33, UBXN8, KPNB1, RSRP1, PLCD3, RIC8B, GATA2, RGS16, PPP1R26, GCNT1, DNAJC22, ARHGAP27, GLYATL2, HAUS3, CRYAB, DCUN1D2, C18orf54, POLG2, SLC25A18, USP15, PDE4B, CCDC88B, RBM12, BEND3, STARD10, SUN1, ABCD1, CENPE, LRRN3, ATP13A3, LARP1B, MELTF, IAH1, PNPLA2, SCCPDH, TSTD1, TRPC6, ADCY6, CASTOR2, PDE10A, UCHL5, FOXF2, TMEM79, ANKEF1, OLFML2B, KDM8, APH1B, ALG10, NKX2-1, TIMELESS, TIMM44, SLC45A1, ZNF813, TNFSF4, FANCC, KBTBD6, RPIA, KIF3A, KIF23, SFXN2, RASSF9, CCDC9, TNFSF12, LMTK3, XRCC4, ARHGEF16, PHACTR3, DOK6, PYCARD, FXN, NPTX1, AGA, XPNPEP2, NUP205, ALPK2, GJD3, USP14, HOPX, ZNF48, CMTR2, ITGA4, TBC1D20, ZNF689, RAET1E, ORC5, ZNF283, NUP160, CSTPP1, LRR1, NOL9, HBP1, ZNF850, HS3ST3B1, PRIM1, MYO19, KLF4, RGMB, RWDD2A, KIF14, CORO6, WDR45, PRDM6, FEM1B, C21orf58, IMP3, SRCAP, PLA2G4A, TRIM7, LRRC37B, IL13RA1, LSM5, LRCH2, FCHSD1, MSANTD2, B4GALNT3, FASTKD2, MROH6, FAM229A, MBD6, LIMS2, IKBIP, CPM, COX6B2, TMEM184A, FAABTP, ATP7A, ZNF688, FBXL8, WNT1, HOXB5, SKP2, AMDHD2, CDH26, CLIC6, HOXA3, SLC25A34, DEGS1, SH2D6, RB1, ARHGEF17, DDX55, BUB1B, GALNT12, PLCB2, S100A12, MISP3, CCNO, SAXO4, WDR89, SEMA3F, CNOT12, KNTC1, ZNF724, GIPR, BNC2, CWF19L2, KIF26A, C5orf34, BAIAP2L2, NAPRT, SMOC2, TRIM23, SERTAD3, DNAJB4, COL10A1, TBKBP1, MILR1, INPP4A, PUDP, NAP1L3, IL4I1, LYRM1, UHMK1, PIK3R3, FAM120C, DGKQ, IGFBP5, PDE9A, FAS, PIGA, RAB22A, NCBP1, ZNF597, PALM, THOC6, RANBP1, B3GALT1, KCTD17, SMIM1, PUM3, VAT1, NACAD, ARHGAP25, JMJD4, TEAD3, PAGR1, ASPM, MCUB, EDNRA, RPA4, TMEM117, CCDC186, PLA2G3, GCHFR, DCAF13, TNXB, ISOC2, ZNF432, ZIK1, RAD51D, KNL1, CLDND2, PLD2, PRXL2C, TSN, SLC44A2, MAT2A, GEN1, SENP2, MTFR2, PROB1, ARHGEF28, MALRD1, RLF, ATP12A, MGARP, ERICH5, SLC35D1, HGF, NDC80, CASZ1, SPTLC2, RAP1GAP, ALMS1, A2M, SLC9A8, HMG20B, PRSS8, DDAH2, SUPT16H, C1orf54, CENPU, PUS7L, HOXB6, RASSF8, SSTR2, RHBDF1, BRD4, FMO2, C3orf70, NUDT4, BATF3, EMSY, CHRM2, KCNE4, GGT5, NOM1, TNC, GMFB, SHF, HLA-B, BCL7C, ZNF524, SNX33, TMEM101, NEXN, NAA15, SRFBP1, DCK, ISCA1, SMIM10L1, ATF6B, PPP1R15A, CSRNP2, STOML1, RANBP9, PCDHGB6, MMP12, FYRD1, CTSD, IRX1, VRK1, PNPT1, MRE11, SOD3, TP53INP1, MGAM, CRIM1, ZNF292, ELMOD2, FANCM, AK7, LYRM2, PAK1IP1, LRP3, MED7, LRCH4, CPNE3, QSOX1, WDR36, AMMECR1, PPL, GSTCD, CLEC2B, PLCXD2, CAV1, ADPGK, EPS8L2, MORN3, FZD8, SWI5, MTBP, XIRP1, TRADD, MLYCD, DOCK7, ZNF483, TBC1D3L, SSTR1, RADIL, TRIM29, ACHE, PSMB8, CHAC2, TFAM, GTF2IRD1, ZNF668, CACFD1, MRPS31, TBX4, NEIL3, BTBD8, ZNF230, TGFB1, DUT, FAM167B, EXOSC2, PSMD1, MYCBP, METTL25, DHX35, RACGAP1, PLEKHM1, PKN2, LRRC8C, GDAP2, C10orf88, REP15, IL17D, ZNF829, TRNT1, FUNDC1, RPF2, SLC2A5, ZNF644, USP1, G0S2, BAIAP2, HMGN5, H4C16, RIPOR1, DCP2, MEX3A, PBX4, LRRTM2, DYRK1B, WDCP, RESF1, SLC45A3, C1RL, TSNAX, TPX2, CHST10, AHDC1, CHD1, CLIC4, RSAD2, ZC3H11D, YAE1, SPRY1, SERPINB7, AXIN2, FMN2, DUSP22, OMG, EEF1AKMT1, PCDH7, ADPRHL1, CHAF1B, ZNF669, RPL10, WDR4, INHBB, CYB561D2, RNF111, RECQL4, FNDC10, RBM45, COPS3, TNFRSF21, MRPL23, ABCC6, LEMD2, PRC1, IKZF4, FKBP11, HACD1, NOC3L, ADRB1, PCDHGA11, ESF1, CASP8AP2, LTN1, KRT14, CNPY4, FAM216A, SMC2, ZNF551, HAUS6, NR2F6, LNPK, SPATA33, HROB, ANKIB1, CD34, CDK17, RTL8B, ZBTB7A, TBC1D30, KRT5, WASHC1, ARHGAP11A, SIRT1, PLXNC1, MAP3K10, NFKBIZ, FANCI, HJURP, XXYLT1, WTIP, XBP1, KRTAP1-5, DNAJC12, AP5M1, MARK4, DNMBP, CD14, ERI2, PLAA, C1orf56, SMO, OSBPL2, ICMT, ZNF804A, PDE5A, ANO8, EXO5, CD79A, COL15A1, SRPX2, GDA, EME1, NTNG2, ZC3HC1, EID2, SLC36A4, FAM193B, PDE2A, HAUS5, SLF1, MTARC2, PRKG2, HEATR1, GTPBP6, AKTIP, STARD8, KRT16, PPP1R35, THUMPD2, GNG4, SHROOM3, FBN1, SRSF6, MICU2, CCDC3, GPAM, HSBP1L1, CAPG, CCN4, EEF1E1, ITFG1, CLIC3, ATOH8, SAMD14, MOSPD3, HCLS1, ARHGAP45, PTGER2, RENBP, DPYSL3, MYCL, RCC2, FAM117B, CKMT2, ZNF697, ADAMTS2, NLRX1, SLC6A16, PCCB, ACAD9, LAMTOR4, SPTBN4, SPATA22, KIAA1755, ERCC5, NASP, CCN2, VEPH1, MCC, HSPB1, INSYN2B, LRRN4, SRRD, SIKE1, PRRX2, BEST1, SRGN, HOXA6, NUDT2, PDGFRA, TSLIG3A, PDE3A, B3GLCT, PTPRN, CADM4, FTL, ADAM23, MARCHF10, MNMIP1, FASTKD3, SLC6A12, CHRM4, GABBR2, TFDP2, BLACAT1, NHS, NCOA6, NUP107, SNTA1, PIK3R4, BUB1, PDE4DIP, SGO2, FKBP1B, SS18L2, CCNA2, OSBPL7, DMPK, MNT, PI4K2B, LRRC61, HPCAL1, NOP56, S1PR2, FHOD1, SIDT1, MTARC1, ZNF569, PTGER1, CCL2, UBALD1, KSR1, TYW3, LMTK1, GRIN2A, FIG4, WDR59, BDKRB1, CDC14B, LSM6, OPTN, ZNF776, RORB, PPAT, LDAH, DCLK1, UBE2V1, PDS5B, SYNPO2L, PTBP2, SLC16A7, RAB3D, SMC4, AP1S3, IPO9, RPH3AL, ZC3HAV1L, SETMAR, HYAL3, CNTLN, CCNF, NOX4, CCDC184, KRT17, EVPLL, PPM1N, ABCA9, DPP4, PAX9, SPIB, SEMA5A, EML1, NEFH, CSMD1, MELK, BCLAF1, AGPS, NBN, CSTA, DRAXIN, SNAPC2, PHIP, INTS2, ATP8B2, LTV1, PPP1R16A, PPIP5K1, FBXO6, KANK2, CASP4, CDCA8, BORA, FAM171A2, RUNX1T1, NUCB1, KIF17, ADAMTS10, NDC1, TMEM170B, MIS12, MTMR11, USP37, TMEM167A, CDC27, CARHSP1, GPR85, TNS1, IRF7, ADCK5, ADH1B, DEPDC7, SH3TC1, ZNF43, ISLR, CIART, CHMP1B, LRRC40, WIPF1, SPATA13, UNC119, TP73, DSCC1, COL9A2, CCDC157, ZBTB12, GLRB, DPY19L1, ICA1, PLAGL1, SOX7, ZSCAN12, RPAP2, ZCCHC24, ZNF66, DSG3, ATP2A3, MPHOSPH10, IFIT3, INTS5, RHBDF2, KIFC2, ARHGEF40, LTBP1, TRIM17, LIMD2, PPT2, SLC25A46, CINP, MRPL17, TIAM2, TCEAL1, FLRT2, ARHGAP18, ARHGEF10L, MT1M, CPT1C, PLPP1, ZNF92, GGT6, IFFO2, UBXN11, EPPK1, POLD3, ZNF654, COMMD10, HERPUD2, CAMK2B, FAM117A, EIF4E, MND1, MMP16, ABCC9, VIRMA, EPM2AIP1, POLR1A, MIER3, SPOCK1, BHLHE41, ZNF678, CD55, CDCA3, CORIN, HSPB3, ENTPD2, SNX24, TIMM21, PRICKLE2, MYH15, FRMD4A, N4BP2, WDHD1, PCDHGB3, CCNA1, APOE, PLCD1, AR, EXOC6, GDNF, SPDL1, CDC42EP5, PRRT3, LARGE2, LRRC15, TMEM100, COQ10A, CAMK1G, CCDC136, PLA2R1, TRIM61, FAM124A, ADAMTS3, SALL3, SEMA6B, STAG1, RAC2, PPP1R14A, HID1, ERI3, HR, RAB4B, POPDC1, BMS1, ZC3H4, OTULINL, S100A14, SMYD4, C5orf24, CYTH3, TMEM43, AVPI1, ZNF717, TMC6, SCN7A, CHST12, CLIP4, PRICKLE1, GTF3C4, MKI67, PIGL, NYNRIN, COL14A1, DNASE1L3, TCF21, MDN1, TRNP1, HAGH, BTG2, ARL4C, ZNF440, ZNF860, TSLIG3B, SYNGR2, THEM6, PRKAR2B, PROCA1, TTC4, PLEKHG6, WDR3, UCHL3, HOXB7, SUCO, TEDC2, ALG14, PWWP2B, HOXB2, FOXC2, TMEM108, UTP15, MED6, GDAP1, AQR, LMCD1, TOP2A, INCENP, IL10RA, PBK, PSMB2, UAP1, LUM, RILPL2, CACNA1H, CPAP, MPP1, SLC41A1, NPAT, NECTIN3, MT1A, DENND10, CTNNBIP1, CEP55, ALYREF, STYK1, FANCD2, DDX20, STEAP1, FAM217B, UBE2C, LGALS1, PGM2, WNT16, CLDN6, ZNF823, TMPRSS4, TRMT10A, LIF, TZMP1, ATP2B4, RNF44, FAM107B, BAD, GCFC2, BNIP3L, MTSS1, SQSTM1, TLCD1, TBC1D4, OASL, PFDN4, NDP, ATG4A, BEX4, PDLIM4, NUP35, TRDMT1, NRG1, SYT5, CST1, CENPV, HOXA5, CEP15, PRP4K, TRIM58, CATSPERT, MINK1, CBLC, PTK6, BCAS2, EIF1, PRKACB, GPSM1, MAP9, VCAM1, PPP2R2C, CCP110, SLC35D2, TNFAIP6, TBX5, SLC8A1, C1orf216, ZFAND6, MMP24OS, CABLES2, MTMR9, HSD17B1, GRAMD1A, LDAF1, PRR19, PARPBP, MSRB1, ARHGEF2, RNF144B, FARSB, PDGFRB, CSTF2T, CACNA2D1, PODNL1, BICDL2, IMMP2L, RIOK2, BLTP3B, ASAP2, QSER1, CCDC138, PTOV1, CEP43, POLD1, WFDC1, RPS3, HERC5, NAA50, YPEL5, GOLGA2, ZNF844, PSD, KIF11, HADHB, EBI3, CFDP1, NCAN, SPRN, FAM20C, ABAT, UBE2H, ZNF736, CENPL, ZNF347, CREG2, CRABP2, XRCC3, GAS6, MOV10, PRRX1, TCOF1, PLD1, EEF2, KIF15, CHTF18, RPL13A, TIMP2, TGFB3, APLN, OBI1, ZNF17, SPMIP1, CRYBG2, RRAGC, SFT2D2, IGF2BP2, VIM, WDR13, ZNF394, PGP, CREB5, CEP85L, MTHFD2L, CDT1, RCAN2, SHOX2, KATNAL1, SPSB3, GAL3ST1, IFIT2, MCM8, ESPL1, IER2, NECTIN2, DDX11, POP4, NCR3LG1, EVC2, PLEKHA6, KDM4A, PSMA4, FMNL1, RAB6A, TRIM59, ZNF540, TMEM167B, LPAR5, ZNF594, NUP93, FOXN1, STRIP2, GLRX, IRF5, TP53I13, ATR, AGPAT5, SCUBE2, FBXL12, TMEM201, TEX10, DCPH1, ZER1, PABIR1, FNDC11, TMEM45A, WWTR1, CHRDL1, CCDC69, CBX6, NUP37, CEBPA, SPC24, UGT1A6, ZNF587B, GREM2, OTUD6B, HMBOX1, HAT1, RANBP17, NUFIP1, TMEM125, ADAMTS12, MTRF1, RBM28, CALHM5, NREP, RPA1, DDX31, STAMBPL1, RPP25, KLC3, UTP4, LYVE1, LOXL2, KRT23, CADPS2, BET1, PTPN6, PLK5, BICC1, CDON, MXRA8, ABHD8, DBI, TFAP2A, ZKSCAN3, ID1, BRCC3, SKA1, SBF1, USP20, SLC17A5, PDE7B, ABHD14A, GPR108, PLA2G5, KLF10, SMAD7, SUOX, SYTL2, JAM2, RPL22L1, TFDP1, DHRS2, PCDHGA9, CDC42BPG, TLE5, PRR5L, MTURN, WDR43, SMARCD2, TNIP3, DHFR2, TOB1, DNPEP, HCFC2, RNF208, FAM131C, GPR180, ERBB2, NOXO1, HECW1, SACK1D, TNK2, NOTCH4, ST6GALNAC3, TMEM26, NR2F1, LRRC17, IFI27L2, ZNF721, FRMD5, ADAMTS4, ROR1, MSH6, ZNF85, ZEB2, EXTL2, GMEB1, SRSF1, PUS3, PITX1, GORAB, ZNF124, KLF8, SYDE1, CHM, KIF20B, NAA38, LMBR1L, ATRIP, BCAT2, CENPX, LARP4, OSBPL1A, DTNBP1, ADRA2C, NPIPA1, TMEM256, ASPN, SPG7, ANKZF1, ACER2, PROCR, MAN2B2, PNRC1, PIK3IP1, SLC25A23, RASL12, CHPT1, SNX21, SPINT2, EARS2, ZG16B, ARL5A, PASK, KLF5, CIMAP1B, RAD1, HAND1, PTGES3, TNFRSF1B, MEF2A, ANKRD9, GPR137C, EVPL, QPCT, RHBDD2, SFXN5, EEPD1, SMARCA5, AGTR1, KLF3, STAP2, RSPH3, FUT3, ZNF486, BACH2, ZNF507, CEP295, TLL1, CNPPD1, PCBP4, SCRN3, DDR1, FGF7, BSCL2, HECW2, KCNMA1, PPIL1, PABPC5, METAP2, SETD6, ZBTB9, DICER1, PDK4, NMI, FANCB, MLX, TASOR2, MMRN2, SOX5, TTLL7, RBPMS2, DENND3, INAFM2, ABO, BMERB1, IL17RC, CUL4B, RARRES2, B3GALT4, RBM33, NF2, DEK, STING1, EXOSC10, XYLB, DTD1, DPF3, ZDHHC6, ITGB3BP, VPS39, CRNKL1, ARMCX1, RNASEH2A, SMIM10, DDR2, CNNM2, PPP6C, FSD1L, LIG1, IP6K3, IFNLR1, UBAC2, CROT, KLHL5, NUF2, TACC3, LPAR2, MATN2, EPDR1, ZNF675, SLC9D1, TEX30, PLCL1, ATXN1, HSP90B1, SYPL2, SMC3, RAI1, PLEKHF1, VSTM4, STARD9, FBXO10, PTBP3, EIF2S1, NTF3
Column: jciinsight-8-154719-s048.xlsx-1632_DEG_at_t_18h_in_NHBECC-Unnamed_2
Caption: Supplemental table 1

Paper: PMC9977429 (part 5 of 6)
